Paper: PMC11693725
Gene lists read by software from the paper's tables and supplementary files (Rummagene). Names were converted to human gene symbols, whatever the organism studied; row order is not kept.

Column: fgene-15-1414717.nxml-TABLE_2-Gene
Genes (30): PRDM16, DLC1, NF1, MGST3, USP25, RALGAPA2, CADM1, GALNT10, CAPN2, PLIN5, PTPRM, ADGRB3, ACAN, KCNJ10, SPAG1, NRCAM, HIP1R, NEGR1, AK8, SDCCAG8, GALNTL6, GADL1, MTR, ZNF395, RTN1, RELN, COPG2, ACO1, PML, TSC1

Column: Table1.docx-0-GENE
Genes (86): RGS7, DNAAF4, IFT56, PDE7B, ELMO1, WRAP53, TRIM67, GPR158, CCDC28A, IMMP2L, ERC2, ARHGAP44, RANBP17, KCNIP1, TACR3, HCLS1, HEPHL1, CAPN13, ARHGEF3, BBOF1, KCTD16, INSM2, REV3L, RSPO3, NMNAT3, EAF2, PFAS, SNX10, OSBPL11, GXYLT1, GALNT14, TENT2, LIN52, SGMS2, JARID2, HECTD2, RALGAPA1, PEAK1, DENR, YAF2, FUBP1, TRMT9B, FBXW4, SI, PCYT1A, IL17RD, AREL1, HUNK, CAPN8, MYOM2, RASGRP1, CILK1, TENM4, MGST1, SPATS2, VPS37B, GRID2, ADAT1, ATP9B, DPY19L2, TASOR, CPNE2, ZFYVE1, RBM25, DNAH2, KIF6, MTA3, PLA2G7, HECA, DCAF4, EIF4G1, MEIS2, CHD3, LRRK1, POLR2A, XPOT, KCTD8, HFE, ATP10B, NHSL1, PRTG, TNIP3, KCNG3, SGCD, MYO5B, ARHGEF15

Column: Table1.docx-1-GENE
Genes (65): MTMR9, SCARA5, OLFML2B, RAP1GDS1, LAMA2, UAP1, SCARA3, PCDH15, AVEN, SH3RF1, C9orf72, KIZ, UBE2N, ELK3, ELP3, FOXD2, RNF19A, NEK1, CLCN3, ASIC2, TASOR2, TSHZ1, TRABD2B, RGS22, STPG2, SETBP1, SH3GL1, COPB1, DAPK2, NAPB, ANKRD46, UCK2, RIGI, LMX1A, FCRL4, RIN2, UHMK1, PAH, DDR2, TAF6, PBX1, RIMS2, GLT8D2, GNPTAB, FGD6, TECRL, NUGGC, KLHL1, NCALD, UBR5, CHCHD3, PTPRS, ENTPD6, BRIP1, HDGFL2, CCDC25, ABHD17C, ZNF407, TIPRL, AZIN1, DCAF13, CFAP61, FAM78B, SLC24A3, BAALC
